Gene lists read by software from the paper's tables and supplementary files (Rummagene). Names were converted to human gene symbols, whatever the organism studied; row order is not kept.

Genes (5): DSC2, DSG1, SLC44A1, SLC44A2, SLC44A3
Column: 41598_2025_34661_MOESM5_ESM.docx-4-ID; 41598_2025_34661_MOESM5_ESM.docx-5-SampleID; 41598_2025_34661_MOESM5_ESM.docx-6-Sample

Paper: PMC12868765
